Gene lists read by software from the paper's tables and supplementary files (Rummagene). Names were converted to human gene symbols, whatever the organism studied; row order is not kept.

Genes (2335): MAMLD1 DNAH11 SLC6A15 DTD2 TGM1 TRABD2A NXPE3 DSE CASS4 SEC23A MYO15A P2RY1 WNT11 SERPINB3 SYNM TYROBP HSPA6 FOXD3 BHMT2 CNTLN NT5DC3 LGI3 CES1 CD300LF RSPO3 RNF113B PROKR1 ASAP1 MTHFD1L TPO NTSR1 C5AR2 SLC24A3 B3GAT1 LRRK2 ATP8B3 CRISP3 ST8SIA1 ODF4 PIK3CG NKD1 DKK3 KRTAP2-3 RECQL LATS2 LAMC2 UGT2B4 OLFML3 CORO6 ELK3 GAL3ST2 PSMB9 GPC4 TRIM22 EVA1A MOV10L1 TRAF3IP3 OR10H1 SERPINB10 MELK CCL4 FST GATA6 DPYD RIIAD1 CERK ATP6V0D2 STEAP1B GAS2 OR5M11 F3 LPAR1 ARHGAP31 ZNF521 RPE65 EIF5A2 ABHD12B CACNG6 FGF16 ATP11A XYLT1 RNF19B CORIN GJC1 STX11 HTRA3 TDO2 LGI2 LGALS7B KIAA0040 FCAR PLEKHH1 GALNT5 MEGF10 KIR2DL3 KRT20 TIPE3 ITGA4 IL6ST NPC1 SLN SPRR2E VIT CYP7B1 SLC17A7 MRAS NFAM1 C8orf88 HEPH ZFPM2 UGT2A3 ZFHX4 AMTN FGD6 LGALS9C MYH10 GDF5 PCDHGA9 VSTM1 ADAM33 GZMK PAM PPFIBP1 FBXW12 COL5A1 S100A7A POSTN BTBD16 NKG7 TMEM150B MT1X RGMA CLEC1A SGMS2 TMEM178A IGFL3 MAP1B ZNF365 DCLK1 KRTAP5-10 SHC4 PILRA TAGLN RNF224 L1TD1 CXCL5 AFF3 GPR25 CCL4L2 ADGRG3 FAM3D CLEC18A P2RX1 TMEM52B TGFB1I1 GRIA1 HLA-DQB2 HSD17B6 COL2A1 CNTN1 MYO10 CLEC17A PDZRN4 EYA4 MNDA AGTR1 SPTBN5 ATP10D COL4A2 CDK14 FGF17 GFPT2 ZNF80 RAB27A THSD1 CLC ITGAM COL16A1 ADORA1 SPOCK2 PTGS2 CRH BAIAP2 HSPB7 CDA CMA1 E2F7 SLAMF6 CYTIP DSC1 PMEPA1 B4GALNT1 AK4 MT1M LDLRAD3 SLC2A3 TBC1D3L SPMAP2L TCP11L1 PLAUR MT2A ERN2 DNAJB5 LHX1 CYTH3 DLX2 COL9A1 CRYBB1 CD6 PSG4 IL2RB GLIPR2 OSMR MMP8 KCNE4 FLG PDZK1 FBLL1 TBXAS1 CDK6 SAMD3 SPINK4 RETN LIPK HAND2 TCL1A PCSK9 MICAL3 DIO2 KRTAP5-7 NMT2 ITGA6 PDZD2 CFB SPIB SLA2 UGT8 DSC3 HOXD10 TREML2 PYGO1 SYNPO2 CLCA2 SMAD6 ITGB2 TFPI2 GLIS2 FOXE1 SLC15A5 DTNA PTGFR SIGLEC9 HERC6 GBP5 KRTAP5-8 ENO1 RIGI CTSG NTN1 CLEC2B CLEC10A CPB1 IL11 SPP1 DYRK3 EDNRA CR1 LCN15 FCGR1A TIGIT HIPK2 ADM2 C11orf87 IDO2 CLDN1 SH3BGR CSF1 TESC NCS1 SLC30A4 WNT2 FPR2 DACH2 WFDC12 MAN1C1 CYP4F8 ADAMTSL4 COL5A3 CSF2 ZEB2 THBS1 FOXP3 TNC PODN SCARA3 THBS4 SLC12A8 DDR2 C1QA ALDH1L2 GAS6 GEM IL20RB LCN1 GNB4 GPR84 ATP6V0A4 KIR3DL2 ADGRD2 THEMIS2 TGM2 PCDH18 VSTM5 KRT78 SLC10A1 LEF1 RBPMS2 CHST7 ACE2 CPEB1 EPHB3 GDF7 TCF23 SUSD5 SPARCL1 KLHL13 ANGPTL1 LIPN ANGPTL5 CD93 RNF217 JAG1 IFITM3 CSF1R CYP1A2 TMEM236 RNF186 MSRB3 CMPK2 RUSC2 SPINK6 THSD4 HIVEP3 CPXM1 CYP4F12 ACOX2 KCNJ12 MUC16 DEGS2 XIRP1 CALML3 FAM3B TSPAN4 LYLDT1 MDGA1 SLFN11 CHRNA6 ST8SIA4 NID2 SCD5 CREB5 HSPG2 CHST3 ANKRD29 NCAM2 FHL1 PGK1 DDX21 PLA2G2F EID3 HSD11B1 NRP2 ARSB SFRP1 TUBA1B STK17B AMZ1 PCDHGC3 MLIP COL12A1 YAP1 DLX1 DDN SLC7A11 LILRB1 FAM124A EXT1 C3orf80 ITGB3 PPP1R1B TXNRD1 PTAFR ERMN LOC102724197 DOK2 TMPRSS11D LAIR2 SLC36A2 ANKRD55 SLC19A3 KRT5 FOXC2 CYP3A43 SERPINB5 STARD8 IER3 ZYX ZPLD1 CD84 IL15 PRKG1 ROR2 LAMB3 LMO7 GCLM TUBB2A TCF7L1 DES KCNMA1 AHNAK2 CLDN19 SH3BP4 ABI3BP SLC9C1 RHOD BARX2 CTSE FOXL2 GULP1 PHLDA1 SUGCT ANKRD7 FOXM1 CSMD2 OBP2A OXCT1 ZFP92 PSD KLK13 CACNA1E SACK1D FKBP5 TMEM163 NRG1 DSP GPR37 CXCR3 HTRA1 PTPRZ1 TBX1 RASSF9 PID1 PTPN22 LDLRAD2 SHTN1 IL2RA PLA2G7 NTNG1 REEP2 VDR FSCN1 ERBB4 RGS1 FCGR3B KLF9 TASL PROS1 NRROS USH2A SYTL3 CD109 TNFSF14 ICAM1 CPXM2 NTM SAA2 HIF1A PITPNM3 FNDC1 OAT ARSI IL22RA1 VSNL1 ADAM19 STARD13 FAP CD3G COL1A1 NECAB2 WNT7A DNAH9 CLIP4 PDCD1LG2 MRO PLXND1 PTGDR2 TRNP1 CAPN6 SHC1 MLC1 SDR9C7 DOCK10 HSPA2 USP18 RGS4 SFN GBP1 CCL7 MMP12 LAMA2 IGFBP6 LRFN2 LOX ARHGAP20 PLAC8 SH3RF2 NAB1 LILRA1 NPIPB11 OLFML2B THPO UGT2B7 SLCO1B3 CARD10 SGCA CCL8 PODXL MACF1 WFIKKN1 CDKN2B CD2 IL21 STK32B GBP4 SOX9 AHNAK NFE2 ENKUR PGM2L1 WFDC3 KCNC4 NCAM1 SNAI2 ANO4 FCER1G PCDH7 KRT34 EREG ISLR KRT16 EPB41L2 SPEG NID1 BIRC3 CASP14 MOXD1 PRF1 UBE2E2 LST1 HPSE2 DENND2C FCER1A PDE3A FOLR3 SP110 HCAR2 DCBLD1 PRR16 PTPRD PAX9 UNC5C KIAA1671 GLI3 SDR42E2 RASA3 G0S2 PITX3 ALDH1A1 RAET1L KCTD14 PPP1R12B ART3 OR1Q1 TENM3 FGFBP1 P2RY6 ADAMTS16 ANKH BCL2A1 IL17REL G6PC1 PKD1L1 PI15 LRRC8A EVI2B CAPN9 THBS2 STRA6 S100A5 AKAP6 HYCC1 MMP2 SH3RF3 HSPA13 RAB42 UBE2QL1 SERPINB4 KLK10 MSLN EPGN TRDN P2RY10 ADAMTSL3 KLF13 C1QTNF1 SGK1 HOXB5 NDST1 C6orf15 ADAMTS18 HACD1 COL6A2 FFAR4 SPRED1 LRRC17 SCNN1B RCAN2 CCDC85A MS4A6E GPR174 MSC TPST1 HCAR3 TAP1 TLL2 SERPINA9 LAG3 KIF18A TREM1 KREMEN2 CCR2 MAP7D3 IPPK FAS LRIG3 TRAT1 PTPRC ALOX5AP PRKDC TLR8 SLC16A7 CNN1 MOGAT2 SAMHD1 TFPI PDLIM4 HMGCS2 NOX4 CPNE8 GAB3 FTCDNL1 FBP1 PTPRG CLDN10 PIGZ SLC35F3 PAX6 BNC2 CAPN2 CPED1 ITPR2 ANXA1 NTRK1 SVIL SEMA5B PGLYRP3 CEACAM4 PPP1R14C CCL24 PRRG3 EFHD1 SAV1 LEFTY2 LYN GHR SBK3 CEP295NL FAM3C MCOLN2 LRCH2 OLFML2A GPR183 WWC3 HAND1 FABP6 GRAMD1B PPM1N TIFAB CLEC4A TTYH2 BCL9L VWA5B1 TAS1R3 KLRC4 ATP12A LDLR TIMP2 B3GNT5 GBX2 VSTM4 PDE5A ASB5 PTGER2 TMEM106A ITPR3 BOC TGFB2 CRTAC1 ZNF432 PCDHGC5 ACP5 SGIP1 LUM ZNF469 CARD18 FDCSP ACOXL SLC2A4 CXCL11 GNG2 IL36G SLC47A1 PSG9 C2orf66 IL13RA2 IL7R KRT14 CSPG4 ITGBL1 FOXL1 VAT1L GALNT10 PLN TMEM100 IL32 ADCY9 MAP1A SPRR2G IRF8 HAVCR2 SFRP2 ALPK2 ANKRD33B OSGIN1 JAM3 EPHA6 ARHGAP29 CRYGN NEFL SMIM23 CSF2RB NR1H4 COL14A1 DCUN1D5 ELOVL2 SLC45A2 TSHR MARVELD1 CD14 RAD51AP2 STXBP1 BEND6 HELB CCL19 SNCG EDN1 SLC39A8 RAB3IL1 CSGALNACT2 NAV3 CACNG8 VSTM2A LRIG1 KRT84 MYC MCOLN3 SLC16A3 LMX1B FGF10 CYP1A1 NDE1 KRT81 SACS GPR161 EDIL3 KATNAL1 AFAP1 CHRNA9 ROS1 MILR1 MUC12 IKZF1 AREG HSPB3 FKBP9 RGL3 KCTD12 WDFY4 GLT1D1 CHI3L1 KANK4 LAMA4 PTHLH IL12RB2 NPAP1 SIGLEC10 GLP2R KLRD1 FOXQ1 GIMAP4 TEAD4 HMGA2 CYP4F22 TLR6 SMIM43 FGF5 SLC26A5 PTPN7 THEMIS MMP1 EPHB2 DUSP7 ITPKA TNFSF9 ME1 TENM2 FAM20C SPIRE2 A2ML1 PRNP ADGRL2 PRKCQ AIM2 GRK5 P4HA2 IL31RA NPR1 THY1 PRDM1 SLC2A12 PLIN5 SYDE1 TGFBI TNFRSF19 EFEMP1 SYNC TLL1 GIMAP8 CBLN4 NCAPG ZBED2 DOCK2 VIPR1 NCR1 SDC2 TM6SF1 CEACAM3 PLA2G2D LMOD1 RASGRP4 P2RX3 NT5E OMP SPI1 KRT79 ERICH5 MTHFD2 PKP1 CCNYL1 TNNI2 MMP3 ST8SIA6 SLC25A48 TSPAN2 SNX20 FGF1 HBEGF TGFB3 C1QC CEACAM21 A1CF NXN CAV1 NEGR1 CYP2C8 CTHRC1 UPK2 RUNX2 PDE4B ATOH8 AJUBA ZCCHC24 SAMD9L ST6GALNAC5 PCDHAC2 SLC47A2 FIBIN PARVB IFIT2 PLIN3 LILRB2 HOXD13 PRKCG KCNMB1 CHIA MAFB XG ZEB1 LRRC15 HS3ST3A1 PRR36 CELSR1 IL36RN LAP3 MME LY6E KCNJ2 PRSS35 NKX3-1 ADAM12 RAB38 CHRDL1 LGR6 SPRR2F SCO2 HCK AICDA LILRA6 SLC6A7 LOXL2 CAMK1G EVI2A CCIN EVA1C COL5A2 CHSY3 DAZL HMCN2 PARP9 SORCS2 TMTC1 IFNG C6orf141 CLSTN1 PLCL2 MPP3 LTA GDNF MEGF11 STARD9 MRGPRX3 GBP6 KCNH3 CELF2 SLC6A17 GAS1 CDC42EP1 GDPD2 KCNA3 ADH1C CNGA1 UPK3A HIC1 HPGDS MCHR1 CTSC ZNF385B RAB26 NCOR2 DHRS9 CYP4B1 GIMAP5 SCN1B AGFG1 CD163 LRRC8C CD300LB PDLIM5 AKT3 DLEC1 OSBPL1A STOM FRMD5 HMSD SEMG2 ADAMTS5 LILRB4 PLEK MAMDC2 F2RL2 MYBPC2 PAPPA IL24 TOX3 LIX1L MICAL2 DCSTAMP PDLIM7 DCHS1 CCER2 SLC26A4 IGSF6 FKBP10 COL6A3 CYP27C1 ADCYAP1R1 GJA3 C5AR1 MXRA5 FMN1 TSPAN8 BEST2 SPECC1 CD3E TCHH MEFV TMEM255A MCFD2 RGS18 OSBPL6 KCNH2 DRAXIN VNN1 ALX4 CDO1 TNXB PSCA PTGS1 SLAMF9 C1S CTLA4 FOXN4 APCDD1L SMTNL1 CXCL1 MYO5A PFKP SLC22A3 CAP2 ITGA5 SGK2 HECW1 GRPR PENK FADS3 GLIPR1 SRGN RAB23 LILRB3 AMDHD1 GPR171 ASB2 NPTX1 PPEF1 TMEM71 BACH2 C1QL4 SLC39A14 ENPP1 ADGRA2 KCNJ5 KIR3DL1 MFHAS1 SLC35G2 FAM78A MAPRE2 PTPRO A2M ATP8B4 BEST1 KRT75 MT-ND6 GPR15LG PSD2 COPZ2 ARHGAP24 SERPINB7 CX3CL1 GLI1 SRPX PHGR1 HGF IGFBP5 MGAM2 HERC5 GPX8 ULBP1 PITX1 ABCC2 IL6 DSG1 IL16 TOX2 SLC9A2 DYSF CLEC6A MS4A6A ZNF114 CYP21A2 ICOS ATP1A1 OR13A1 BICC1 PADI2 NFIX IL15RA SECTM1 SIGLEC1 ASIC1 RRAD RCSD1 ZNF532 DOC2B SERPINB2 NCF2 TRPV2 TNFSF4 TM4SF19 CYP2S1 CCSER1 RRM2 GNAO1 ANTXR1 C1orf162 EMILIN1 ADAP2 CASQ2 IFITM1 KIR2DL1 SERPINB12 RGS2 KCNQ5 MMP14 MYO1F CDK5R1 REEP1 CD300C SCNN1G DAW1 FGF7 MAP1LC3C FBXO39 VSIG4 TAP2 SNTG1 GPR141 MUC22 IFIT1 KITLG PCP2 ARHGEF37 TAF4B SOX6 RHCG SLC8A1 BMAL2 KLHL5 MAP4K4 PTGFRN SOX30 NKX1-2 LDHA ITLN1 VCAM1 ABCA12 PLXDC2 TMPRSS11F CA2 ACSM6 PTPRJ FMO2 DSC2 CD80 SACK1A SUSD6 HS3ST5 NHERF4 SBSN SLC18A2 PCP4 FAM20A S100A10 DTHD1 SLC2A14 ANKRD1 CCDC110 ATXN1 HS6ST3 KRTAP5-9 MYO1B KLHL41 CSRP1 CRACR2B RND3 SLC9D1 PLS3 RHOH TRPC3 TNF DBH TNFSF18 ADAM9 CASP1 APLN KRT77 OMD FN1 COLEC12 CGNL1 DLGAP5 CGB8 DEGS1 SIRPA NPBWR1 AMOTL2 PLA2G5 TNFRSF12A CASQ1 TNS1 NEIL3 CXCL3 KIAA1755 TNFSF10 CNTNAP3 MS4A4A SPTSSB FAT2 SLC7A3 PPARGC1A CD33 GPR153 TLR2 GPR34 FHOD3 HK3 PIK3R5 DPP4 HRH3 CAMK2A SELPLG PAQR5 TACR2 ITPRIP SGCD LYZ KLHDC7B HRH2 SPN NLRC5 CD177 NOG DLL1 EMP3 XDH NCOA7 PSG5 SLC14A1 S100B L1CAM C3AR1 PRRX1 OVGP1 SSTR5 KRT2 SIGLEC15 TPM2 MN1 INHBE TRAM2 ROBO1 AARD TNFAIP3 GSDMC FBXO32 TMEM244 ABCC9 TWIST1 TWIST2 KCTD1 INSRR TSPAN5 TMEM176A PYGB MMP11 PLEKHA4 CCL20 NPR3 VIM AKR1B15 KRT6C FGFR1 GPRIN3 COL15A1 COL8A2 TLN1 FMO3 RARB NELL2 PLCD4 GALNT15 PLOD2 AQP9 NALCN CD300E IL27 CTSL SERPINB9 NKX2-5 CCNA2 ST3GAL6 MYH11 ADGRD1 CYP2C9 NAMPT MOB3B TCF4 KLK11 CECR2 DMBT1 ARSJ STON1 CHI3L2 SLC9A9 DUSP10 ITM2A ADCY3 REEP6 FCGR3A MKX GSG1 CSNK1A1 MITF RASSF8 TAGAP BACE1 SLC13A5 CPA3 ERLN ZNF66 RNASE2 LAMP2 LAYN TPSD1 IL21R RHBG UNC13C ITGB1 ADGRB3 NEURL1 C1QB STX2 IL1R2 PCDHGA12 TRPC4 TTC6 CD70 EMP1 FGL2 CCBE1 NXPH3 MBOAT2 GLT8D2 ITGA11 NLRP10 WNT9B NOD2 GNGT2 EHBP1 KLF14 VSIG2 LPL DCN FRMD4B PRICKLE1 C19orf18 NEXN TUBAL3 CPA4 FBP2 CDCP1 CADM3 CCL13 CALCR TNIP3 CD44 RASL10A IGDCC3 P2RY14 NNMT CYP4F2 PRPH2 LCE1E SCN2B CYP3A7 DOCK11 IFIH1 GAS7 MSN NAV1 RAB31 CASP5 HEPHL1 DEFB1 CXCL8 SULT1A2 SLC15A3 ICAM3 PABPC4L SPINK1 MYOM3 BICD1 BMP2K DSG3 HPSE IL33 SPIN4 NPIPB15 DACT1 NPFFR1 ITGAV ABCC1 ICAM5 PDZRN3 LRTM1 CYSLTR2 ARHGAP21 STAC2 NUDT11 PLXNA4 TUBA4A TRIML2 HEG1 SSTR2 CHAD SULT2B1 RASGRF1 SDR16C5 LIF PRUNE2 RNASE7 SH2D5 C11orf16 SDS CRYAB FLRT2 GFRA2 ADA SPIRE1 DIRAS3 NRCAM MYL9 RNF150 LGALS4 AFF2 KIR2DL4 NEK6 DACT3 MRC2 ACTA2 FAM167A GLI2 B4GALNT2 CD53 FSIP2 IGFBP1 FLNA CAV2 IL1RAP MCAM NUDT10 KLF12 SMIM3 GZMA TGFBR1 SLC9B2 PGR UPK1A FBN2 FMO1 C1QTNF2 FAT4 FMNL1 TNNT1 ZNF770 TRPS1 LPAR4 ITGA7 OSM TPSAB1 WT1 PTTG2 ANGPTL7 CYP51A1 RFX8 CDKN2A BTK CDC25B CD1E MYO1E ACTL6B FOLR2 ADAMTS2 MCM2 PGLYRP4 WWC2 HRK LRRN4 PRSS21 TEKT5 MYLK GJA5 ZP1 CXCL12 PDLIM3 COL10A1 IGF2BP2 CCL3L3 FGFBP2 METTL24 CTSB PLAU KLF7 SERPINB13 ADAMTS4 DIAPH3 PAPLN PTGER3 TPM1 PCOLCE2 CDH3 DOK6 IQGAP2 TPSB2 TUBB6 CRISPLD1 GZMB SLC4A9 KLK7 FPR1 DPYSL2 COL11A1 SLC10A6 TG GNG12 CCL18 MYADM SPRR2D TPBG WNT10B LAIR1 SULT2A1 ARL4C TYMP WNT5B HMCN1 GPR65 TUBB8 WWTR1 CCDC74B SLC7A5 JPH2 BHMT SHROOM1 LMCD1 COL4A1 SEMA3A MTTP PALM3 PVALB COL3A1 FMNL2 ABCA4 DHRS2 PRKAA2 COL17A1 EGFR TMPRSS11A TREM2 LILRA2 ABCD2 SPON1 HES2 SIGLEC6 MALL STRIP2 FCRL6 FJX1 KLF10 KLC3 ADAMTS6 GPR68 CLEC7A HLA-DQA1 ATP2B4 RAMP1 OSCAR CACHD1 TBX20 OLFML1 CCL11 CCR5 ANPEP FAM163A GDF9 SH3GL3 ISL1 NAT8 AJAP1 CMKLR2 RPTN ACTBL2 CTSK EPHB1 OLR1 ADARB1 CACNA2D1 GATA5 LGALS1 SOST ADRA1D SFTPB ETV5 CD4 IGFN1 SOSTDC1 ANXA2 GHRHR MYH13 BGLAP GATA3 SMOC2 VEGFC STAC BIRC7 BCHE CYP26B1 OTOGL CFI DIXDC1 DYNC2H1 CYS1 CCL26 ITK ANKRD44 HOXD11 IGF2BP3 ADRA1B TMEM63C GZMH NGFR HAPLN3 COXFA4L3 CSDC2 S100A2 FCGR2A MYO1G NRP1 LRRC25 TSGA10IP MMP13 FASLG SLC7A7 ETV1 ANGPTL2 C4A GOLT1A SP140 MMP7 KERA SERPINA5 ITGAL ISM1 SOX7 OGFRL1 AOX1 CFL2 SASH3 SLCO2B1 PALLD CLSPN PDCD1 SERPINA1 STC2 SGTB CCL21 CCDC8 PXDN HTR1D CEP112 STARD4 SIGLEC8 CLEC4C ZNF737 DMD LRRC4 LAPTM5 CHST11 STAB1 PMAIP1 SFTPD NTMT2 NOTCH2 ANXA6 SLITRK2 AXL MXRA7 CLIC5 MFAP5 MMP10 AQP5 CGB5 PRSS12 ASAP2 GREB1L NDRG1 FILIP1 IHH CALD1 P2RY12 C10orf67 TMOD1 ATF7IP2 SPOCK1 SLC16A12 EOMES LTBP2 TIPE2 KLF17 PIK3C2G GREM1 PPBP AMOTL1 CACNA1C NTNG2 CDH16 GJB2 HAVCR1 CD38 WIPF1 FILIP1L TLR1 SH2B3 TRIM47 ST3GAL5 ATP10A FOXJ1 RNASE6 RASD1 PHLDB2 DNAJB4 ADCY7 ACTC1 CSNK2A3 CHL1 IDO1 ANTXR2 RNF212 SIGLEC12 NES KYNU DMRT1 CCDC71L SRD5A2 HHLA2 CNTNAP2 SLA LGALS12 ADGRE1 COL18A1 ELOVL4 AIF1 CEMIP LETM2 ITGA2 FRMD6 PLXNC1 FBN1 ACSM4 POLR3G F2R KLK6 MSMB DCDC2C SEMA6D SHOX2 SERPING1 MFAP3 RBMS3 CMKLR1 EPYC CXCL10 ADGRE5 PCSK1 HIVEP1 FSTL3 KRT6B FPR3 SPINK14 HS3ST3B1 ACER1 CYP2C19 LHX9 LCP1 STC1 CCL23 DGKI COL19A1 BATF2 GPC3 FLI1 DCBLD2 SYNDIG1 SERPINE2 ZNF831 ATG9A STAT1 ADAMTS3 ARHGEF25 SLC5A7 SORBS1 LCNL1 KRT3 SOD2 ALDH1B1 NUAK1 ROR1 MAP2 TMEM45A KRT4 TNFSF8 IGFL2 CCL15 CHRDL2 NLRP12 OTUD1 PNCK LYVE1 SPON2 CEBPE OR51E2 SUCNR1 MAGIX CCL3 TTC24 CXorf58 GCNT1 LBH IGF2BP1 LRRC38 MUC13 PHF19 ASPRV1 COL23A1 BBOX1 SYT12 PLA2G4C EVPLL CORO1C FGD1 PRR5L CCR1 GYPE TNFAIP6 STK17A ANXA5 KRT85 NMUR1 IFI16 GLIS1 NR3C1 PIK3AP1 TNFRSF10A SPRR1B FGF2 SLC6A14 CDX1 SRCIN1 SLC35F4 MPEG1 CDK15 PODNL1 OPN3 CR2 FSTL1 RTL1 AVPR1B HLA-DQB1 C1R KLK12 B3GNT7 HPCAL4 SORCS1 CCDC80 HSPB6 CCL22 CD226 ARHGEF4 PCSK5 RBP1 KLRC2 BNC1 JAZF1 ZNF626 CD1A IBSP TPD52L1 TMEM229A EYS PCDHGB7 AFAP1L2 LY9 SULF1 SLC11A1 ACTN1 TOX ADGRE3 DMRT3 MPP1 FMOD RASL12 SLC6A9 CD82 FERMT2 EVC GFOD1 CD209 PKDCC KY TTR OPTN SAA1 LTF PFKFB3 LAX1 SERPINA3 COL1A2 FCRL1 AKAP12 CD180 SCRN1 CCR4 LURAP1L IL27RA TLX1 IGSF21 HSD17B2 TMEM200B PPY MGAM CREB3L1 FERMT3 MMD MYH15 ASCC3 HDAC4 CDH11 BIN1 HAP1 NPHS2 CHST15 DSCAM ECM2 DDX60 SLC7A1 IFIT3 ZBP1 SPHK1 PPP1R18 MYO16 HPGD RNASE10 NLRC3 FOXL2NB MGLL BMP1 PRELP ISG20 EPHA3 NGF ALX1 NOS2 AOAH RECK UGT2B15 GPR176 GXYLT2 CD5 AEBP1 P2RY13 PDPN CDH2 LINGO2 HSPA4L ANGPT1 LGALS9B TRIM15 MT1E USP37 CDH19 ADAM23 MXRA8 SLCO3A1 SUSD3 PCDHAC1 CLDN14 TNFSF13B ASIC5 CXCL6 ADAMTS14 TCAP S100A7 CTSV LTBP1 SULF2 HRH1 REG4 KRT12 PTCHD1 CD300A TMEM176B CACNA1D ATP1A4 ADAMTS12 PANX1 MRGPRF GNAL RHOF RXRG CXCL9 SCEL HDAC9 NACC2 GNLY LAMC1 P2RX7 AXDND1 SAMD9 CDH17 TBC1D14 SPRR2A CD163L1 PCDHGB4 SIRPB2 LEAP2 TMEM158 WNT16 NCKAP1L SEMA3D KCNIP3 IFI44L CLCF1 SLC38A5 BPI PAEP MSR1 CYSLTR1 CLMP GDF10 ANXA3 AOC2 CRISPLD2 F13A1 P4HA3 CILP PIK3CD NLRP3 SH2D1B ZFP42 CRTAM PDZK1IP1 SKOR1 TMEM200A SIGLEC7 PTGIS SEC14L2 ADORA2B RNF128 SERPINB1 LAMA3 RGS20 IGDCC4 GSTA2 MFGE8 SLAMF8 KLK8 ANXA13 IL1RAPL1 PDGFC KIF26B CCL2 IGSF10 CLSTN2 CALU SLC16A2 HDC TPPP FXYD6 IL12RB1 CCR8 DAB1 HACD4 PLCL1 KCNK12 OGN KLHL38 MRC1 PPP2R3A PNMA1 PPFIBP2 FOXD1 GCNT2 SETBP1 ST6GALNAC2 SAMSN1 SYNPO CPN2 INHBA EHD2 CLEC5A TNFRSF11B PI3 STAT4 SERPINE1 UCN2 SLC39A5 ERC1 MAOB COL6A6 SRD5A1 PPP2R2C PCDHA6 IFNL2 PM20D1 RUNX3 RTP5 STX19 ANOS1 HAS2 FLNC ITGA1 CCDC88A BCAT1 ECM1 HTR2A BMPR1B SPARC RAB39A SGCB SMIM22 LRP1 ASPN RSAD2 CAPN8 IQCJ-SCHIP1 COL7A1 KLK5 SLCO2A1 CD274 PTGDR FIBCD1 PPM1J LRP8 EPDR1 CDH13 MET TGFB1 B3GNT4 HTR7 ITGB5 PLK2 ARL14 PTCRA GNA12 LCP2 RP1L1 TBX4 CYTL1 PCDHGB5 GRAP2 CLIC4 NFIL3 GPC6 CPVL ZNF541 LEMD1 IRAK3 RSPO2 DPYSL3 CDCA7L MYOM1 GLS UBASH3A PDGFRA ADORA3 ABI3 CACNA2D4 CDON BDKRB2 ADRB3 ARHGAP22 BPIFC SYT8 SAMD4A KLHL4 RNF145 SCIMP SLC5A1 MAF GLIS3 LAMA1 HPCA NAIP NKAPL ITGB8 CALB2 RGS13 MMP16 BAG2 MCTP1 IP6K3 KCNA1 HLF DEPDC7 BACH1 ALOXE3 LILRA5 IL10RA CELSR2 FOSL1 CP PRND TBX2 EPSTI1 SLC16A1 FOXH1 CYBRD1 G6PD CELF5 KLK4 ADAMTS15 WFDC13 ACOT9 MCEMP1 PIK3R6 MYBPH ACTG2 CELF3 HRC CST7 BHLHE40 APOBEC3A COL6A1 CXCL2 UCHL1 CD8A CYTH4 LIMA1 PALD1 COL8A1 RAB7B CD1B PRSS1 GALNT6 CEACAM19 TNFRSF18 VCAN MMP9 ANLN TNN NTRK2 BIN2 CXCL13 LPCAT2 WNT9A CD28 C4B KANK2 LRP12 UGT2B28 SH2D1A PLSCR4 RYR2 RBBP8NL SLIT2 KHDC1 MYO7B NUAK2 SSTR3 ANK1 PRDM5 TPPP2 ARL14EPL PPP1R3C SCML4 POPDC2 LILRB5 C19orf84 IL22RA2 CSF3 SYNE3 SCRG1 TNFRSF9 CYBB ZNF804A HKDC1 CD86 KRT6A MT-ND5 PPP4R4 CYP3A5 ADAMDEC1 TMCC3 TMEM26 RAPGEF5 THBD GPA33 SPMIP8 TRIL ADAMTSL1 PAPSS2 KRT1 RIN2 DNASE1L3 SSC5D PDGFRB
Column: mmc1.txt--gene

Genes (55): DHRS2 CHSY3 EIF5A2 PXDN UCHL1 ADRA2A ATF7IP2 HOXB6 TPM2 HTRA1 MALL NKG7 BOC CLEC11A FBXW12 LAYN MYH13 KLHDC7A DIRAS3 HS3ST3A1 SERPINF1 HAND2 UGT2B7 NTRK2 ENPP1 ACER1 STK32A IGFL2 CDC42EP1 TNFRSF12A SCARA3 CHST15 POLR3G LYVE1 NFATC1 SDR9C7 HNF1B KLK8 ATP1A4 GNG11 SLC22A3 PCOLCE2 COL5A1 RASD1 BMX DDR2 RUSC2 LEAP2 PLEKHH1 ITPRIP SLC12A8 ACOXL CYP7B1 TGM1 OLFML2B
Column: mmc3.xlsx-Sheet1-Unnamed_0

Paper: PMC10864973
